Gene lists read by software from the paper's tables and supplementary files (Rummagene). Names were converted to human gene symbols, whatever the organism studied; row order is not kept.

Genes (6): TMEM86A, SMG1, MAPK8, HS3ST1, CLSTN2, PLXNA4
Column: 41398_2022_2110_MOESM1_ESM.docx-1-Unnamed_3
Caption: analysis of PTSD cases and linear regression for PTSD symptom score in PLINK (version **1**)  Supplementary methods, figures and tables

Genes (13): TANC1, BCAT2, DOK7, NR3C2, CDH4, MRPL36, SRP9, CBFA2T3, CLVS1, C16orf95, UFL1, HHIP, RGS5
Column: 41398_2022_2110_MOESM1_ESM.docx-3-Unnamed_3
Caption: analysis of PTSD cases and linear regression for PTSD symptom score in PLINK (version **1**)  Supplementary methods, figures and tables

Paper: PMC9399128
